Gene lists read by software from the paper's tables and supplementary files (Rummagene). Names were converted to human gene symbols, whatever the organism studied; row order is not kept.

Genes (6): GPANK1 PRB3 C6orf47 CLIC1 BAG6 MSH5
Column: elife-66151-supp1.docx-1-Class
Caption: feature selection. (h) Some of the key features used for supervised classification, tabulated in **Supplementary file 1A**  Tables for information used in machine learning of adhesions.(A) Features used for classification of adhesions. (B) Nine adhesion groups defined heuristically. (C) Automatic labeling criteria

Paper: PMC8009661
